Paper: PMC11273358
Source: Rummagene, which extracts columns of genes from supplementary tables. Genes are given as human symbols even where the study used another organism, and not in the table's order.

Column: etm-28-03-12646.nxml-Table_I-Primer
Genes (15): GATA2, LBX2, CCND1, MIB1, TACC1, RORA, UBE2K, NR4A1, YOD1, GAPDH, HESX1, TNPO1, HSPA13, MEF2A, PTBP1
